Paper: PMC6887555
Gene lists read by software from the paper's tables and supplementary files (Rummagene). Names were converted to human gene symbols, whatever the organism studied; row order is not kept.

Column: v1.xml-Table_1-Soil_name
Genes (10): C12orf57 C2 C3 C4A C5 C6 C7 C9 PLAC8 SUPT20H
